Gene lists read by software from the paper's tables and supplementary files (Rummagene). Names were converted to human gene symbols, whatever the organism studied; row order is not kept.

Genes (15): BCL11A CCDC112 CSRNP3 FAM184A FAM228A FKBP1B GNPDA2 ITSN2 NAB1 SCN1A SCN9A SCRN2 STAT4 TP53I3 TTC21B
Column: 12916_2025_4099_MOESM1_ESM.docx-2-

Paper: PMC12046745
